Gene lists read by software from the paper's tables and supplementary files (Rummagene). Names were converted to human gene symbols, whatever the organism studied; row order is not kept.

Genes (7): SH2B3 ATXN2 CASZ1 LDLRAD4 ATP2B1 PMS1 PLEKHA7
Column: v1.xml-Table_1-Gene

Genes (11): HECTD4 ATP2B1 CSK NAA25 CACNB2 ULK4 MSTN PLEKHA7 SH2B3 ATXN2 TRAFD1
Column: v1.xml-Table_2-Gene

Genes (15): ULK4 PLEKHA7 CYP17A1 MSTN SH2B3 PMS1 CACNB2 CIT MSRA MTMR9 CASZ1 ITGA9 SYN2 ATP2B1 MECOM
Column: v1.xml-Table_4-Unnamed_3

Genes (8): MSTN MSRA CNTLN ULK4 CCDC60 FPGT PMS1 BLK
Column: v1.xml-Table_5-Nearest_gene_s

Paper: PMC2998712
